Paper: PMC10290281
Source: Rummagene, which extracts columns of genes from supplementary tables. Genes are given as human symbols even where the study used another organism, and not in the table's order.

Column: biol-2022-0630.pdf-7-Biomarker
Genes (15): CD79A, CD1C, HLA-DQB1, BCL6, CXCR5, CD8A, HLA-DPB1, HLA-DPA1, CD8B, ICOS, CD38, NRP1, CD19, ITGAX, HLA-DRA
